Source: Rummagene, which extracts columns of genes from supplementary tables. Genes are given as human symbols even where the study used another organism, and not in the table's order.

Genes (5): ACAN SOX9 COMP ELN COL2A1
Column: jpm-11-00491.nxml--Gene
Caption: treatment and the expression levels of these genes were significantly higher than induced DPSCs (**Table 8**)  Relative gene expression of chondrogenesis related genes (fold change)SOX9COL2A1ACANELNCOMP

Paper: PMC8228366
